Paper: PMC9844853 (part 1 of 2)
Gene lists read by software from the paper's tables and supplementary files (Rummagene). Names were converted to human gene symbols, whatever the organism studied; row order is not kept.

Column: pbio.3001924.s006.xlsx-STRUNNIKOVA_ET_AL_RPE_SIGNATURE-Gene_Symbol
Caption: enrichment analysis (GSEA) comparing the expression profiles of d5 and d14 hES-RPE (S2C Fig, **S1 Table**)  Enrichment of RPE signature genes [37] in differentiated (d14) hES-RPE based on gene-set enrichment analysis comparing expression profiles between d5 and d14 hES-RPE [33].(XLSX)  Click here for additional data file
Genes (146): ADAM9, ADCY9, AHR, AKIRIN1, ALDH1A3, ANKRD12, APLP1, ARL6IP1, ARMC9, ASAH1, ATF1, BCLAF1, BDH2, BEST1, BHLHE41, BMP4, CALU, CDH1, CDH3, CDO1, CHRNA3, CLCN4, COL8A2, COX15, CRIM1, CRX, CSPG5, CTBP2, CYP20A1, DAP3, DCT, DCUN1D4, DEGS1, DHPS, DIXDC1, DMXL1, DNAJB14, DUSP4, DZIP1, EFEMP1, EFHC1, EID1, ENPP2, FADS1, FGFR2, FOXD1, FRZB, GAS1, GEM, GJA1, GOLPH3L, GPM6B, GPNMB, GPR143, GRAMD2B, GULP1, HSP90B1, HSPA13, IFT74, IGF2BP2, ITGAV, KIZ, KLHL21, KLHL24, LAMP2, LAPTM4B, LGALS8, LHX2, LIMCH1, LIN7C, LOXL1, LSR, MAB21L1, MANEA, MBNL2, MED8, MET, MFAP3L, MPDZ, MPHOSPH9, MYRIP, NAV3, NDC80, NEDD4L, NRIP1, NUDT4, OSTM1, PAK1IP1, PCYOX1, PDPN, PDZD8, PHACTR2, PITPNA, PKNOX2, PLAG1, PLCB4, PLOD2, PMEL, PRNP, PRRC2C, PSME4, PTGDS, PTPRG, RAB38, RBM34, RBP1, RDH11, RHOBTB3, RNF13, RPE65, RRAGD, SCAMP1, SDC2, SEMA3C, SERPINF1, SFRP5, SGK3, SIL1, SIX3, SLC16A1, SLC16A4, SLC24A1, SLC39A6, SLC4A2, SLC6A15, SLC6A20, SMAD6, SMC3, SORBS2, SOSTDC1, SPAST, STAM2, SULF1, TAX1BP1, TFPI2, TIMP3, TRPM1, TTLL4, TTR, TYRP1, UBL3, USP34, VEGFA, WASL, WWC2, WWTR1

Column: pbio.3001924.s014.xlsx-statistics-IP
Caption: replicates of LHX2 and in 2 of the 3 OTX2 immuno-purified samples (Fig 5A, **S9 Table**)  Interacting proteins with LHX2, OTX2, BRG1 based on immunoprecipitation followed by mass spectrometry.The table lists the intensities (Log2) of peptides—identified in the IP-MS interactome analysis. Each row contains the name of proteins that could be reconstructed from a set of identified peptides. The MS data analysis was done by the MaxQuant software. The protein Intensities are the Summed up extracted ion current of all isotopic clusters associated with the identified amino acid sequence. T tests analyses (two-tailed, paired done using Perseus software) was done between the proteins that were pulled down using specific antibodies (LHX2, BRG1, OTX2) compared to pulled down using nonspecific IgG.(XLSX)  Click here for additional data file
Genes (9): ARID1A, ARID1B, LDB1, LHX2, OTX2, SMARCD1, SMARCD2, SMARCE1, SSBP2

Column: pbio.3001924.s014.xlsx-Table_S9-Unnamed_3
Genes (1062): A2ML1, ABCC1, ABI1, ACAA2, ACAD9, ACADS, ACADVL, ACAT1, ACIN1, ACO1, ACO2, ACOT9, ACTB, ACTG1, ACTL6A, ACTN1, ACTN4, ACTR1A, ACY1, ADAR, ADD1, ADNP, ADRM1, AFG3L2, AGA, AHCY, AHNAK, AIFM1, AIMP1, AK2, AKAP9, AKR7A2, ALDH16A1, ALDH1A3, ALDH2, ALDH6A1, ALDH7A1, ALDH9A1, ALDOA, ALOX12B, ALOXE3, ALPI, ALYREF, ANKLE2, ANP32B, ANP32E, ANXA1, ANXA5, ANXA6, AP2A1, AP2B1, AP2M1, AP3B1, AP3D1, APOBR, APOD, ARCN1, ARG1, ARGLU1, ARHGAP1, ARHGAP26, ARHGDIA, ARHGEF7, ARID1A, ARID1B, ARID2, ARSA, ASAH1, ASPH, ATAD1, ATAD3A, ATAD3B, ATP13A1, ATP1A1, ATP1B3, ATP2A2, ATP5F1A, ATP5F1B, ATP5F1C, ATP5MG, ATP5PB, ATP5PD, ATP5PO, ATP6V0A1, ATP6V0D1, ATP6V1A, ATP6V1B2, ATP6V1E1, ATRX, AZGP1, BAG2, BANF1, BASP1, BCAP31, BCKDHA, BCKDHB, BEST1, BET1, BICRA, BICRAL, BKGD, BLMH, BPIFA1, BRD7, BRD9, BRIX1, BSG, BST2, BTN1A1, BUB3, C19orf53, C1QBP, C1orf35, CA5B, CA6, CAD, CALD1, CALML3, CALML5, CALR, CAND1, CANX, CAPN1, CAPNS1, CAPRIN1, CAPZB, CASP14, CAT, CBX3, CBX5, CCAR1, CCAR2, CCDC12, CCDC51, CCT2, CCT3, CCT4, CCT6A, CCT7, CCT8, CD59, CD63, CDC42, CDC42BPA, CDC5L, CDK9, CDSN, CEP131, CHAMP1, CHCHD3, CHCHD6, CHD4, CHERP, CHID1, CHMP4B, CHTOP, CISD1, CKAP4, CLIC1, CLIC6, CLINT1, CLPP, CLPTM1, CLTA, CLTB, CLTC, CLU, CNDP2, CNN3, CNP, COL1A1, COL1A2, COL8A1, COLEC12, COPA, COPB1, COPB2, COPG1, COPS3, CORO1C, COX4I1, COX5A, COX5B, COX6C, COX7C, COXFA4, CPLX1, CPSF6, CPT1A, CPT2, CRNN, CRYAB, CS, CSE1L, CSTA, CSTB, CTNNA1, CTNNB1, CTNND1, CTSC, CTSD, CTSV, CWC15, CYB5B, CYB5R1, CYB5R3, CYC1, DAD1, DBT, DCAF11, DCD, DCTN2, DCXR, DDAH1, DDB1, DDOST, DDX1, DDX17, DDX21, DDX23, DDX46, DDX5, DDX6, DECR1, DENND1A, DGLUCY, DHX15, DHX9, DLAT, DLD, DLST, DMBT1, DMXL2, DNAH8, DNAJC13, DNAJC8, DNMT3A, DOCK7, DPF2, DPP7, DPYSL2, DSC1, DSC3, DSG1, DSP, DST, DYNC1H1, DYNC1I2, EBNA1BP2, ECH1, ECHS1, ECI1, ECM1, EEF1D, EEF1E1, EEF1G, EEF2, EFHD2, EFTUD2, EIF3B, EIF4A3, EIF4H, ELANE, ELAVL1, EMD, ENO1, EPB41, EPB41L2, EPB41L3, EPRS1, ERC1, ERGIC1, ERH, ERP29, ERP44, ESD, ESYT1, ETFA, ETFB, ETFDH, EWSR1, EXOSC3, EXOSC4, EXOSC6, F10, FABP3, FABP5, FAM120A, FAM162A, FAM91A1, FARP1, FARSA, FARSB, FASN, FAU, FBL, FBLL1, FH, FLNA, FLNB, FLOT1, FLOT2, FSCN1, FTH1, FUBP1, FUS, FYTTD1, G3BP2, GANAB, GAPDH, GAR1, GATAD2A, GBP1, GET3, GGCT, GGH, GIT1, GIT2, GLB1, GLG1, GLOD4, GMPS, GNA13, GNAI1, GNB1, GNG12, GNG5, GNS, GOLGA2, GOLGA3, GOLGA6L2, GOLM2, GOT2, GPI, GPNMB, GPR143, GRIPAP1, GRN, GSDMA, GSN, GSTM3, GSTP1, GTF2I, H1-0, H1-1, H1-10, H1-2, H1-3, H1-4, H1-5, H3-7, H3C15, H4C1, HACD3, HACL2, HADH, HADHA, HADHB, HAL, HCCS, HCFC1, HDAC1, HDAC2, HDGF, HDGFL2, HERC2, HEXA, HIBADH, HIBCH, HK1, HLA-A, HMGA1, HMGCL, HMGCS2, HMGN1, HNRNPA0, HNRNPA3, HNRNPAB, HNRNPC, HNRNPD, HNRNPDL, HNRNPF, HNRNPH1, HNRNPH2, HNRNPH3, HNRNPK, HNRNPL, HNRNPM, HNRNPR, HNRNPU, HP, HP1BP3, HSD17B10, HSD17B12, HSD17B2, HSD17B4, HSD17B8, HSDL2, HSP90AA1, HSP90AB1, HSP90B1, HSPA1A, HSPA5, HSPA8, HSPA9, HSPB1, HSPD1, HSPE1, HTATSF1, IARS1, IDH1, IDH2, IDH3A, IKZF3, ILF2, ILF3, IMMT, INF2, IQGAP1, ISOC2, ISYNA1, ITGA6, ITGAV, ITGB1, ITGB4, ITGB8, ITPR1, JCHAIN, JUP, KAT7, KATNAL2, KDM1A, KHDRBS1, KHSRP, KIAA1217, KIF21A, KIF5B, KLHL22, KLK7, KPLCE, KPNA2, KPNA3, KPNB1, KPRP, KRT18, KRT19, KRT2, KRT6B, KTN1, LACRT, LAMB1, LAMP1, LAMP2, LAMTOR4, LARP1, LAS1L, LASP1, LCN1, LDB1, LDHA, LDHB, LEKR1, LETM1, LGALS1, LGALS3, LGALS3BP, LGALS7, LHX2, LIMCH1, LIPE, LMAN1, LMNA, LMNB1, LMNB2, LONP1, LONP2, LOXHD1, LPGAT1, LPL, LRBA, LRPPRC, LRRC59, LTF, LYZ, LZIC, MACROH2A1, MACROH2A2, MAN2A1, MAP4, MAPRE1, MARCKS, MARCKSL1, MAT2A, MATR3, MB21D2, MBD3, MCC, MDH2, ME2, MECP2, MFF, MGST1, MGST3, MIF, MITF, MLEC, MLF2, MLYCD, MMUT, MOGS, MPHOSPH8, MPRIP, MRPL1, MRPL39, MRPS14, MRPS22, MRPS5, MRPS7, MRPS9, MT-CO2, MTA1, MTA2, MTCH2, MTDH, MTHFD1L, MTSS2, MTX1, MVP, MXRA7, MYCBP2, MYEF2, MYG1, MYH10, MYH14, MYH9, MYO18A, MYO18B, MYO1C, MYO1E, MYO5A, MYO5B, MYO5C, MYO6, MYO7A, MYRIP, NAP1L4, NAPRT, NARS1, NCCRP1, NCKAP1, NCKAP5, NDUFA13, NDUFA9, NDUFB10, NDUFB5, NDUFS1, NDUFS2, NDUFS3, NDUFS8, NEDD4L, NEDD9, NEK9, NGDN, NHERF1, NHP2, NIPSNAP1, NNT, NONO, NOP16, NOP2, NOP56, NOP58, NPEPPS, NPM1, NPM3, NSF, NSFL1C, NT5C2, NUCKS1, NUCLEOLIN, NUDT21, NUMA1, NUP210, OCIAD1, OGDH, ORM1, OSBPL10, OSBPL9, OTX2, P3H1, P4HB, PABPC1, PABPC4, PAICS, PARK7, PARP1, PBRM1, PCBP1, PCBP2, PCM1, PCMT1, PCYOX1, PDHA1, PDHB, PDIA3, PDIA4, PDIA6, PDLIM5, PEBP1, PELP1, PEPD, PEX14, PFKL, PGAM5, PGK1, PGK2, PGM1, PGRMC1, PGRMC2, PHB1, PHB2, PHF10, PHF14, PHGDH, PICALM, PIGR, PIKFYVE, PIP, PITPNA, PKM, PKP1, PKP4, PLBD1, PLEC, PLP2, PLS3, PMEL, PNP, PNPLA6, PODXL, POF1B, POGZ, POLR2A, POLR2H, POR, PPFIBP2, PPIA, PPIB, PPIF, PPL, PPP1CB, PPP2R1A, PQBP1, PRDX1, PRDX2, PRDX3, PRDX4, PRDX5, PRDX6, PRKAR2A, PRKCSH, PRKDC, PRPF19, PRPF40A, PRPF6, PRPF8, PRPH, PRSS3, PSAP, PSIP1, PSMA1, PSMA2, PSMA3, PSMA4, PSMA5, PSMA6, PSMB1, PSMB2, PSMB3, PSMB4, PSMB5, PSMB6, PSMC1, PSMC2, PSMC4, PSMC5, PSMC6, PSMD11, PSMD2, PSMD7, PTBP1, PTCD3, PTGES, PTMA, PTPN13, PTRH2, PUF60, PURA, PURB, PYCR1, PYCR2, PYGL, RAB10, RAB11FIP1, RAB1A, RAB21, RAB2A, RAB5C, RAB7A, RACK1, RAD23B, RAD50, RAI1, RAI14, RALY, RAN, RARS1, RBBP4, RBM10, RBM12B, RBM14, RBM25, RBM39, RBM8A, RBP1, RCOR3, RDH11, RDH5, REEP5, RFC3, RHOG, RLBP1, RMDN3, RNASE4, RNASE7, RNPS1, RO60, RPA2, RPL10A, RPL11, RPL12, RPL13, RPL14, RPL15, RPL17, RPL18, RPL18A, RPL19, RPL21, RPL22, RPL23, RPL23A, RPL24, RPL27, RPL27A, RPL28, RPL29, RPL3, RPL31, RPL32, RPL34, RPL35, RPL36, RPL37A, RPL38, RPL4, RPL5, RPL6, RPL7, RPL7A, RPL8, RPL9, RPLP1, RPLP2, RPN1, RPN2, RPS11, RPS12, RPS13, RPS14, RPS15, RPS15A, RPS18, RPS2, RPS20, RPS23, RPS24, RPS25, RPS26, RPS3, RPS3A, RPS5, RPS6, RPS7, RPS8, RPS9, RPSA, RRBP1, RSF1, RTCB, RUFY1, RUVBL1, RUVBL2, S100A14, S100A8, S100A9, SAFB, SAFB2, SAP130, SAP18, SARNP, SART3, SBSN, SCAMP3, SCARB2, SCCPDH, SCFD1, SCO1, SDHA, SDHB, SDR9C7, SEC16A, SEC22B, SEC23A, SEC24B, SEC24C, SEC61B, SEC62, SEL1L, SELENBP1, SEMG1, SEMG2, SEPTIN8, SEPTIN9, SERBP1, SERPINA1, SERPINA12, SERPINB1, SERPINB12, SERPINB3, SERPINB4, SERPINB8, SERPINH1, SF3A1, SF3A3, SF3B1, SF3B2, SF3B3, SF3B4, SFN, SFPQ, SFXN1, SGSH, SHMT1, SHMT2, SHROOM3, SLC16A3, SLC20A2, SLC25A1, SLC25A11, SLC25A13, SLC25A3, SLC25A4, SLC25A5, SLC25A6, SLC2A1, SLC35F6, SLC3A2, SLC7A5, SLIRP, SLITRK5, SLTM, SMARCA5, SMARCB1, SMARCC2, SMARCD1, SMARCD2, SMARCD3, SMARCE1, SMC3, SMR3B, SND1, SNRNP200, SNRNP70, SNRPA, SNRPA1, SNRPB2, SNRPC, SNRPD1, SNRPD2, SNRPD3, SNRPE, SNRPF, SNTB1, SNU13, SNW1, SOD1, SOD2, SORBS2, SORT1, SOX21, SPTAN1, SPTBN1, SPTBN2, SQSTM1, SRP14, SRPRB, SRRM1, SRRM2, SRRT, SRSF1, SRSF11, SRSF2, SRSF3, SRSF4, SRSF5, SRSF6, SRSF7, SRSF9, SS18L1, SSB, SSBP1, SSBP2, SSBP3, SSR1, SSR4, SSRP1, STAT2, STIM1, STOM, STOML2, STT3A, STX11, STX7, STX8, SUCLG1, SUCLG2, SUGP2, SUPT16H, SUPT6H, SYNCRIP, SYNM, SYPL1, TALDO1, TAMM41, TARDBP, TBC1D10C, TCP1, TECR, TEX10, TF, TFAM, TFG, TFRC, TGM1, TGM2, TGM3, TGM5, THAP1, THOC2, THOC5, THOP1, TJP1, TKT, TLN1, TMED1, TMED10, TMED2, TMED9, TMEM109, TMEM151B, TMEM205, TMEM245, TMEM33, TMEM43, TMPO, TMX1, TMX3, TOLLIP, TOMM22, TOP2A, TOP2B, TOR1AIP1, TP53BP1, TPD52, TPD52L1, TPD52L2, TPI1, TPM1, TPM3, TPP1, TPR, TRA2A, TRA2B, TRAP1, TRIM21, TRIM28, TRIM33, TRIOBP, TRPC4AP, TSPAN10, TUFM, TXN, TXNDC5, TYRP1, U2AF1, U2SURP, UBA1, UBQLN2, UBXN4, UGGT1, UGP2, UNC13D, UQCRB, UQCRC1, UQCRC2, UQCRQ, USP9X, UTRN, VAC14, VAMP8, VAPA, VAPB, VAT1, VAT1L, VCL, VCP, VDAC1, VDAC2, VDAC3, VIM, VPS26A, VPS35, VTI1B, WARS1, WDR1, WDR11, WDR18, WDR5, XIRP2, XRCC5, XRCC6, XRN2, YBX1, YLPM1, YTHDC1, YWHAB, YWHAE, YWHAG, YWHAZ, ZBTB38, ZC3HAV1, ZG16B, ZMYM4, ZMYND8, ZNF207, ZNF326, ZNF512, ZNF592, ZNF638, ZNF687, ZRANB2

Column: pbio.3001924.s007.xlsx-OTX2_28_target_set_Fig3A-ensid; pbio.3001924.s007.xlsx-OTX2_28_target_set_Fig3A-sym
Caption: and 67 up-regulated in LHX2-KD cells (|Fold change| > 1.5, p-adj <0.05; Fig 2G; **S2A Table**)  Differentially expressed genes following LHX2 KD in hES-RPE S2A - lhx2_kd_hrpe_rnaseq_cnts_qnorm:_Transcriptional profile of hES-RPE following lentiviral transduction of LHX2-shRNA or non-silencing-shRNA control conducted in 2 biological repeats and analyzed by DESeq2.The table includes fold change, the statistical analysis, and the LHX2 ChIP-seq peaks associated with the indicated genes. S2B - OTX2_28_target_set_Fig 3A: presents the statistical analysis and fold change following LHX2-KD of the genes shown to be down-regulated following Otx2 inactivation in the mouse RPE (based on [14]). S2C - TRPM1 exp—Fig 6F: the expression of TRPM1 in hES-RPE, based on DESeq2, following lentiviral transduction of LHX2- shRNA or non-silencing-shRNA control conducted in 2 biological repeats and normalized to 1.(XLSX)  Click here for additional data file
Genes (28): ADCY6, BACE2, BMP4, CA12, CASP7, COL8A1, CPXM2, FLVCR2, GPNMB, GPSM2, KCNMA1, NCAM1, NT5DC2, OCA2, OPTN, OTX2, PER2, RDH10, RDH5, RPUSD1, SEMA3C, SLC16A8, STRA6, TRPM1, TTR, TYR, TYRP1, ZBTB20

Column: pbio.3001924.s009.xlsx-lhx2chip_merge_n_1278-nearest_sym
Caption: to 984 genes based on their distance to the nearest transcription start site (TSS) (**S4 Table**)  The LHX2 ChIP-seq peaks in hES-RPE (d14).The table includes the information on chromosomal coordinates (human genome (v19), peak intensity, the nearest gene, and its distance from the peak summit.(XLSX)  Click here for additional data file
Genes (982): AAR2, AASDHPPT, ABCA1, ABCA13, ABCC1, ABCD3, ABHD2, ABL2, ABLIM1, ACBD5, ACBD6, ACE2, ACO1, ACOXL, ACP6, ACSM6, ACTN4, ACTRT2, ADAM17, ADAMTS18, ADAMTS2, ADAMTS5, ADAMTSL3, ADGRL2, ADGRL3, ADK, ADRB1, ADRB2, ADTRP, AFDN, AFF1, AGBL4, AGPAT3, AGPAT4, AGR3, AGTR1, AHCYL2, AKAIN1, AKAP6, AKAP7, AKIRIN2, AKR1D1, AKT3, ALDH1A1, ALDH8A1, ALPK1, ALPK3, ANK2, ANK3, ANKRD28, ANKRD30A, ANKS4B, ANO6, AOPEP, AP1S2, APBA2, APCDD1, APH1B, APOLD1, APP, AQP1, ARHGAP10, ARHGAP18, ARHGAP21, ARHGAP22, ARHGAP26, ARHGAP29, ARHGAP5, ARHGEF10, ARHGEF38, ARID1B, ARL4A, ARL4C, ARRDC4, ARSB, ARSI, ASPM, ATG5, ATP10A, ATP13A4, ATP5MC3, ATP6V1E2, ATP6V1G3, ATRNL1, ATXN1, ATXN2, ATXN7, AUH, B3GALT2, BACH1, BARHL2, BCAT1, BCL2L13, BCL6, BCOR, BICC1, BMP2, BMP4, BOD1L1, BORA, BORCS5, BRD1, BRINP3, BRMS1L, BRWD1, BSX, BTBD3, BTC, BTD, C12orf42, C1orf87, C6orf118, C6orf141, C8orf34, CA2, CA4, CAB39L, CABCOCO1, CACHD1, CACNA1D, CACNB2, CACNB4, CACNG5, CADM1, CADM2, CALCA, CAMTA1, CAP1, CAPN7, CARMIL1, CBLB, CCDC141, CCDC54, CCDC60, CCNL1, CDC7, CDH1, CDH12, CDH19, CDH9, CDKN1C, CDKN2B, CDKN3, CDR2, CELF2, CELF4, CEP295, CETN1, CETN3, CFAP144, CFAP20DC, CFAP91, CHL1, CHODL, CHRM2, CHST11, CHSY1, CIBAR2, CIMIP6, CITED2, CLDN22, CLIP4, CLSTN1, CLSTN2, CLYBL, CMAS, CMKLR1, CNBD1, CNGB3, CNKSR2, CNOT2, CNTN1, CNTN6, CNTNAP5, COBL, COL4A3, COL8A1, COX18, CP, CPEB4, CPLX4, CPNE8, CPQ, CREBBP, CREBL2, CRIM1, CRTAP, CRYBA4, CSF1R, CSF3R, CSMD3, CSNK1G1, CSNK1G3, CTNNA1, CTNNAL1, CTNND2, CTTNBP2, CTXN3, CUBN, CUZD1, CXorf66, CYP19A1, CYP27A1, CYP46A1, CYP4V2, DAAM2, DACH1, DAO, DAOA, DCN, DCT, DDAH1, DDHD2, DDX20, DDX47, DENND1A, DGKI, DHRS3, DIAPH2, DICER1, DIPK2B, DISP1, DLG1, DLGAP1, DLGAP2, DMD, DMXL1, DNAAF6, DNAH5, DNAJC10, DOCK7, DORIP1, DPH5, DPYSL5, DRD1, DUSP10, DYNC2LI1, ECT2, EDEM1, EDEM3, EDNRB, EFEMP1, EFNA5, EFR3B, EIF1, EIF3F, EIF4E3, EIPR1, ELL, ELOVL5, ELOVL7, ENO1, ENOX2, ENPP2, EPB41, EPHB1, ERBB4, ERC1, ERC2, ERICH1, EVA1A, EXOC5, EXOC6B, EXT1, EYA2, EZR, F2R, F3, FAM13A, FAM204A, FAM53B, FAM76B, FAM89A, FAT3, FAT4, FBXL5, FBXO16, FBXO8, FGF10, FGF2, FGF3, FGFR2, FGFR3, FHIP1A, FIBIN, FIGN, FILIP1L, FLNB, FMN2, FMNL2, FOXE3, FOXJ1, FOXP4, FRAS1, FREM2, FRMD5, FRMPD4, FRY, FRZB, FSCB, FSHB, FSIP1, FTMT, FTO, FUNDC1, FUT8, FYB1, FYN, FZD8, G2E3, GAB1, GABRB1, GABRG3, GADD45A, GAL, GALNT15, GAS1, GAS7, GBE1, GCA, GEM, GEMIN8, GHITM, GINS2, GJA1, GJC1, GLIS3, GLUD2, GMNC, GMPS, GNA12, GNPNAT1, GOLM2, GOSR1, GOT2, GPC1, GPC5, GPCPD1, GPR143, GRAMD2B, GRIA1, GRID2, GRIK2, GRK4, GRM5, GRM8, GRPR, GSC, GSE1, GSG1, GSX2, GULP1, H2AC25, H3C4, HBB, HCRTR2, HDAC9, HERC3, HEXB, HGF, HIBADH, HK1, HKDC1, HLCS, HLF, HMGCL, HOMER2, HRCT1, HTR2A, HTR3D, HTRA4, ICA1, IER3, IER5, IFIT2, IFT25, IGF2BP3, IGFBP7, IKZF3, IL13RA2, IMMP2L, INHBA, INO80C, INSC, IPCEF1, IQCK, ITGA1, ITGA9, ITGB8, ITPR2, ITPRID2, ITSN1, IVNS1ABP, JAK1, JARID2, JAZF1, JCAD, JHY, KANK1, KBTBD12, KBTBD7, KCNC2, KCNH5, KCNJ16, KCNU1, KIAA1614, KIF21A, KIF26B, KIF6, KIFAP3, KIRREL3, KL, KLF13, KLF5, KLHL1, KLHL13, KLHL28, KLHL29, KMT2E, KRABD4, KRT39, KRTAP19-8, L3MBTL3, LAMA2, LAMP2, LAMTOR3, LBH, LGI1, LGSN, LHFPL2, LHFPL6, LIMCH1, LIMD1, LIMK1, LINGO2, LIPC, LMBR1, LMNTD1, LMO1, LMO4, LMX1B, LNPEP, LNPK, LPIN1, LPP, LRATD2, LRFN5, LRIT3, LRMDA, LRPPRC, LRRC1, LRRC8C, LRRN1, LRRTM3, LRRTM4, LUZP2, LYPD1, LYPD6, LYPLAL1, LYRM1, LYZL1, LYZL2, LYZL4, MAB21L2, MACROD2, MAF, MAGEB2, MAML2, MANEA, MAP1B, MAP3K1, MAP3K20, MAP7, MAPK10, MAPK4, MAST2, MAT2B, MBNL2, MCC, MCTP2, ME3, METTL21A, MFAP3L, MFF, MGAT5, MICU2, MID1, MID1IP1, MINDY4, MITF, MMP7, MOBP, MOXD1, MRPL37, MRPS9, MS4A6E, MSANTD4, MSGN1, MSI2, MSX2, MTA3, MTERF1, MTMR2, MTUS1, MX2, MYB, MYH11, MYH9, MYLK, MYO10, MYO1B, MYO7A, MYOF, MYT1L, NALCN, NANOS1, NAV2, NAV3, NBEA, NBEAL1, NCALD, NCAM2, NCK2, NCKAP5, NCOA7, NDUFAF4, NEBL, NECAB1, NECTIN3, NEDD1, NEDD4L, NEIL3, NEK2, NELFCD, NELL2, NETO2, NFATC1, NFE2L3, NFIA, NFKB1, NHLRC1, NHLRC3, NHS, NKAIN2, NLGN1, NLGN4X, NMBR, NMD3, NMUR2, NOAZFP, NOCT, NOL4, NOVA1, NPAS3, NPTX2, NRG3, NRIP1, NRSN1, NRXN3, NSMCE2, NTMT2, NUDT12, NUP210L, NUP93, NXPH1, NXPH2, NYAP2, ODC1, OGFOD1, OLFM4, OPA3, OPCML, OSBPL1A, OSTM1, OTX2, P2RY1, P3H2, PAG1, PAK4, PALLD, PALM2AKAP2, PANK3, PAPPA, PARD3B, PARD6B, PARM1, PARVA, PBRM1, PBX3, PCDH10, PCDH7, PCGF5, PCMTD2, PCYT1B, PDE3A, PDE4DIP, PDE5A, PDGFC, PDGFRA, PDLIM3, PDLIM5, PELI2, PEX2, PHLDA1, PHLDB2, PHTF2, PIEZO2, PIGK, PITPNB, PJA1, PJA2, PKP2, PLCB4, PLCE1, PLCH1, PLCL2, PLEKHA5, PLEKHA7, PLEKHG7, PLEKHM3, PLPBP, PLSCR5, PLXNA1, PLXNA4, PMP22, PNPT1, POLA1, POM121L12, POMGNT2, PON1, POP5, POTEA, POU5F1B, POU6F2, PP2D1, PPA1, PPM1B, PPM1H, PPP2R1B, PPP3CA, PPP4R2, PPP6C, PRDM16, PRKACG, PRKAG2, PRKN, PRKX, PRMT3, PRMT6, PRMT9, PRR16, PRTG, PSAT1, PSD2, PSMF1, PTBP2, PTEN, PTH, PTH2R, PTK2B, PTP4A1, PTPN14, PTPN4, PTPRA, PTPRC, PTPRE, PTPRT, PXDNL, PYDC1, QTGAL, RAB11FIP1, RAB11FIP2, RAB38, RABGAP1L, RAD51AP2, RAG1, RAI14, RALY, RALYL, RANBP9, RAP2A, RAPGEF4, RASGEF1B, RASSF3, RASSF8, RAX, RBM43, RBM47, RBMS1, RBMS3, RBP1, RBP2, RCAN1, RCC1, RDH10, RDX, REEP3, REV1, REV3L, RFC3, RFESD, RFK, RFPL4B, RFXAP, RGL1, RGMA, RGR, RGS7, RHBG, RHOBTB3, RIT2, RLBP1, RNF150, RNF180, ROBO1, ROR1, RPA4, RPE65, RPL3, RPLP1, RPRM, RPS29, RREB1, RSPO2, RTL1, RUSC1, RXRG, SACK1B, SACS, SAMD12, SAMD5, SASH1, SAT1, SAV1, SCARA3, SCFD2, SCP2D1, SCRG1, SDC2, SDCBP, SDCCAG8, SDK1, SDR42E1, SEC61B, SEC63, SELENOT, SEMA3C, SEMA3D, SEMA3E, SETD7, SEZ6L, SFRP1, SFXN1, SGCD, SGCG, SGIP1, SGK1, SGK3, SGMS2, SH3BGRL, SH3BP4, SH3BP5, SH3KBP1, SH3RF1, SHANK2, SHCBP1, SIAH3, SIM1, SIX3, SLC10A2, SLC16A10, SLC16A9, SLC18A1, SLC20A2, SLC23A2, SLC25A13, SLC25A48, SLC28A3, SLC2A12, SLC30A10, SLC30A4, SLC35F5, SLC38A11, SLC38A2, SLC39A12, SLC3A1, SLC4A10, SLC71A1, SLC7A1, SLC9A8, SLC9B2, SLCO3A1, SLIT2, SLIT3, SLITRK5, SMAD3, SMAD6, SMARCA4, SMARCC1, SMC6, SMIM19, SMIM29, SMPX, SNCA, SNRK, SNX13, SNX18, SNX25, SNX29, SORBS2, SORBS3, SOSTDC1, SOX11, SOX5, SOX6, SOX8, SPATA13, SPATA31D3, SPATS2L, SPIN4, SPOCK3, SPOPL, SPRY1, SPRY2, SREK1, SRGAP1, SSBP2, SSMEM1, SSX2IP, ST3GAL6, ST6GAL1, STAM, STIM2, STK32B, STK39, STRIP2, STX8, SULF2, SULT2A1, SYBU, SYN3, SYNE1, SYNE2, SYNM, SYNPO, SYT16, SYT17, SYTL5, TAB2, TAF4B, TAFA2, TANC1, TANC2, TBC1D14, TBC1D15, TBC1D23, TBC1D5, TBC1D9, TBKBP1, TBL1X, TBX2, TCF21, TCF7, TENM2, TENM4, TFAP2A, TGFB2, TGFBR3, TGOLN2, THADA, THUMPD2, TICAM2, TIGD2, TINAG, TJP1, TJP2, TLCD4-RWDD3, TLE3, TLE4, TLR4, TM4SF4, TMCC3, TMEM132C, TMEM135, TMEM140, TMEM164, TMEM209, TMEM72, TMTC1, TNFAIP8, TNFRSF19, TNFSF13B, TNKS, TNRC6C, TNS1, TNS3, TOX, TPD52, TPGS2, TPK1, TPM1, TRAF3IP2, TRAK1, TRPC4, TRPM1, TRPM3, TRPM7, TSC22D1, TSN, TSPAN5, TSPAN7, TSPYL4, TTC28, TTC3, TTC7A, TTI2, TTLL4, TTLL6, TTR, TUT7, TYRP1, TYW5, UACA, UBAP1L, UBAP2, UBR4, UBR5, UBXN4, UNC5C, UQCRFS1, USH2A, USP25, USP38, USP44, UVRAG, VAT1L, VAV3, VDAC1, VGLL4, VIPR1, VIT, VNN1, VPS13A, VPS13D, VPS35L, VPS41, VSX2, VWA3A, WARS1, WASHC5, WDR11, WDR72, WNT5A, WSB1, WWC2, WWTR1, XAB2, XIRP2, XPNPEP1, XPO4, YAE1, ZC3H11D, ZC3H15, ZCCHC7, ZEB2, ZFAT, ZFHX4, ZFP36L1, ZFP90, ZHX1, ZHX2, ZMYND8, ZNF326, ZNF33B, ZNF385D, ZNF507, ZNF518B, ZNF608, ZNF609, ZNF708, ZNF804A, ZNRF3
